Paper: PMC4927992
Source: Rummagene, which extracts columns of genes from supplementary tables. Genes are given as human symbols even where the study used another organism, and not in the table's order.

Column: blc-2-blc150027-s001.docx-0-Original_publication_1
Caption: alternative definition for progression we now used a shift to muscle invasive disease (see **Supplementary Table S9**)  Supplementary Material  Click here for additional data file
Genes (17): ERCC4, IGF1, RGS2, RGS1, CDH1, RGS13, ERCC6, IL6, XRCC1, OGG1, NAMPT, ALDH2, GPX1, NEIL2, TDG, THBS1, TP53

Column: blc-2-blc150027-s001.docx-1-Original_publication_1
Caption: alternative definition for progression we now used a shift to muscle invasive disease (see **Supplementary Table S9**)  Supplementary Material  Click here for additional data file
Genes (10): XRCC1, GLI2, OGG1, SMO, GLI3, SUFU, PPARG, DROSHA, SHH, DDX20

Column: blc-2-blc150027-s001.docx-2-Original_publication_1
Caption: alternative definition for progression we now used a shift to muscle invasive disease (see **Supplementary Table S9**)  Supplementary Material  Click here for additional data file
Genes (31): TP53, TGFB1, NEIL2, SLC11A1, ICAM1, IL17A, XPC, IL17RA, CASP9, ERCC6, ERCC2, SOD1, FASLG, IFNG, VCAM1, CDH1, CASP3, CCL2, PTGS2, CCR2, PRKDC, IL2RA, MDM2, IL18, GPX1, BIRC5, IL6, TNF, CXCL8, TNFRSF10A, GLI3

Column: blc-2-blc150027-s001.docx-3-Original_publication_1
Caption: alternative definition for progression we now used a shift to muscle invasive disease (see **Supplementary Table S9**)  Supplementary Material  Click here for additional data file
Genes (14): HRAS, GNAS, TLR10, MTHFR, RGS5, GNB3, TP53, CDKN2A, UNG, RGS4, NOS2, RGS1, NOD2, DGCR8

Column: blc-2-blc150027-s001.docx-5-Original_publication_1
Caption: alternative definition for progression we now used a shift to muscle invasive disease (see **Supplementary Table S9**)  Supplementary Material  Click here for additional data file
Genes (19): RGS12, OGG1, EGF, NOD2, TGFBR1, GSTO2, CD80, RGS2, RPTOR, RGS5, RB1CC1, EGFR, AKT2, NOS2, TLR10, BCL2L1, GSTO1, PIK3R1, RGS3

Column: blc-2-blc150027-s001.docx-7-PGR
Caption: alternative definition for progression we now used a shift to muscle invasive disease (see **Supplementary Table S9**)  Supplementary Material  Click here for additional data file
Genes (5): TERT, TP53, AURKA, CASP9, ERCC2

Column: blc-2-blc150027-s001.docx-8-NQO1
Caption: alternative definition for progression we now used a shift to muscle invasive disease (see **Supplementary Table S9**)  Supplementary Material  Click here for additional data file
Genes (5): GNAS, MTHFR, GNB3, IL6, TNF

Column: blc-2-blc150027-s001.docx-9-Original_publication_1
Caption: alternative definition for progression we now used a shift to muscle invasive disease (see **Supplementary Table S9**)  Supplementary Material  Click here for additional data file
Genes (6): OGG1, NQO1, MDM2, XRCC1, RAD51, MRE11

Column: blc-2-blc150027-s001.docx-10-Original_publication_1
Caption: alternative definition for progression we now used a shift to muscle invasive disease (see **Supplementary Table S9**)  Supplementary Material  Click here for additional data file
Genes (7): ERCC1, XRCC1, ERCC2, PARD6B, CCND1, GSTO2, IL1B

Column: blc-2-blc150027.nxml--Gene
Caption: p < 0.05 threshold (CT/TT vs. CC: hazard ratio [HR] = 1.26 [95% CI: 1.0**4**)  Summary of previous publications reporting associations with SNPs that meet the p < 0.05 threshold in the current replication studyRGS13RGS4RGS5ERCC2IL18SUFUTERT
Genes (7): RGS5, RGS4, ERCC2, SUFU, RGS13, TERT, IL18
